Paper: PMC9307605
Source: Rummagene, which extracts columns of genes from supplementary tables. Genes are given as human symbols even where the study used another organism, and not in the table's order.

Column: 41598_2022_Article_16716.nxml--Gene_name
Caption: which are involved in glycommetabolism pathways, including those involved in glycolysis (-LDHA, PGM2, PKM, PGM**1**)  Chnage of proteins involved in glycometabolism pathwaysLDHAPGM2PKMPGM1ADH5GOT1PGK1G6PDXALDOAPGLSTALDO1AKR1B7AKR1B1UGP2GALK1
Genes (13): GOT1 UGP2 ADH5 PGLS ALDOA PGK1 GALK1 PGM1 AKR1B1 LDHA TALDO1 PGM2 PKM
